Source: Rummagene, which extracts columns of genes from supplementary tables. Genes are given as human symbols even where the study used another organism, and not in the table's order.

Genes (7): IL4, TNF, IL2, IFNG, IL6, IL10, IL13
Column: 12967_2015_Article_574.nxml--Cytokine
Caption: the time of BD diagnosis, a positive association was found between resistin and IL-1β, IL-**2**  Resistin level at the diagnosis of brain death is associated with cytokines at the diagnosis of brain death (T1) and at organ procurement (T2)rsIFN-gammaIL-1 betaIL-2IL-4IL-6IL-8IL-10IL-12IL-13TNF

Paper: PMC4482041
